Gene lists read by software from the paper's tables and supplementary files (Rummagene). Names were converted to human gene symbols, whatever the organism studied; row order is not kept.

Genes (32): C12orf57, C2, C3, C4A, C5, C6, C7, C9, CERS1, CSTB, EPM2A, GOSR2, KCNC1, KCTD7, LMNB2, PRDM8, PRICKLE2, PSMD1, RPS13, RPS15, RPS16, RPS17, RPS18, RPS19, RPS20, RPS21, RPS23, RPS24, RPS5, SCARB2, SEMA6B, SLC7A6OS
Column: 40478_2018_566_MOESM1_ESM.docx-0-Case_number
Caption: cases and control groups (Further detail of each case is available in Additional file **1**)  Table S1. Detail of each case used in the study including clinical and psychometric data and the type of study carried out (DOCX 29 kb)

Paper: PMC6045867
